Paper: PMC8103820
Gene lists read by software from the paper's tables and supplementary files (Rummagene). Names were converted to human gene symbols, whatever the organism studied; row order is not kept.

Column: NIHMS1693539-supplement-Supplementary_Table_1.xlsx-southey_MIA_suptable_revised-Gene_Symbol
Caption: and phospholipase C gamma 1 (PLCG1) had two significant transcript isoforms in the hippocampus. **Supplementary Table 1**
Genes (251): CRHR1, NTS, GHRHR, EDN1, VGF, TACR2, GALP, NPFF, NMBR, CCK, EDNRB, POMC, GALR2, SSTR2, GAST, NPY1R, SSTR1, EZR, OXTR, AHCY, OXT, HCRTR2, NPY2R, APLNR, NPBWR1, VIPR1, TGM2, VEGFC, PTH1R, PDGFRL, INSL3, OPRM1, EDN2, MLN, IGFBP5, CORT, DPP4, GNRH1, MED14, QRFPR, NF2, NPB, PROK2, CRHBP, AKAP5, SCTR, TUBB1, MC4R, RGS12, ADM2, ADM5, RAMP3, NTSR2, SST, MC2R, RIC8A, PRKCA, MC5R, NPR3, CRH, TAC3, INSR, KDR, TAC1, MLNR, SCG2, RXFP2, NPFFR1, VTN, UTS2R, PTHLH, SCT, TOR2A, AVPR1A, ADCYAP1R1, MCHR1, CHGB, APLN, GALR1, GIPR, MRGPRX2, VIP, GIP, BAG6, HSPA4, NPPB, PDGFRB, ASIP, NMB, PMCH, OSTN, MRAP, CLU, PENK, PRLHR, IDE, ESR1, PDGFA, UTS2, OTUB1, PFN1, SPARC, PDGFRA, EDN3, EIF1AX, OPRL1, CCKAR, NPFFR2, MEP1B, IGF1R, PTH2R, AVPR1B, UCN, CARTPT, PSMD2, NMRK2, IGF2, SSTR5, PTH, PNOC, RAMP1, AVP, CFTR, SRPK2, GPRASP1, IGF2R, GCG, HCRT, IAPP, NPW, SQSTM1, DUSP3, AGRP, CCT4, MC1R, NMU, GHRL, GNRHR, NPR2, RAMP2, TACR3, INSL6, PTH2, PLG, APP, FN1, ASB15, GAL, GCGR, PPY, TCP1, RXFP3, RESP18, HSPG2, NMUR2, RLN2, PLCG1, PLS1, GNAQ, TRHR, COL5A1, GNAI1, TRH, EPB41, MME, EDNRA, MEP1A, COL1A1, A2M, HCRTR1, KISS1R, HSPA1L, COL1A2, UBQLN4, GRK5, CALCRL, FAP, IGF1, MGRN1, AVPR2, SCG3, NTSR1, NPY5R, MED1, ATP2B2, PRLH, UCN2, NPY, NUCB2, OPRD1, ACKR5, FAF1, OGFOD1, MRAP2, CALCB, GLP1R, PDGFD, QRFP, GALR3, UBQLN1, NPSR1, INSL5, RLN3, GRP, INS, SLC40A1, OLR1, NPY4R, NPPC, PDYN, TAC4, CST3, NMUR1, ADM, OPRK1, SPX, MCHR2, ADCYAP1, TACR1, VIPR2, UTS2B, NPBWR2, CHGA, CCKBR, HAMP, SSTR3, CRHR2, GHRH, RXFP1, COL25A1, GLP2R, KISS1, NPVF, CALCR, PAM, GINM1, NPR1, NPS, COA7, MC3R, PCSK1N, GNRH2, TP63, PYY, WASL, MED23, VEGFD, NMS, PTMA, NPPA, UCN3

Column: nihms-1693539.nxml--Symbol
Caption: isoforms over- and under-expressed in MIA relative to control pigs (P-value < 0.01), while **Table 4**  Transcript isoforms differential expressed in MIA relative to control pigs (P-value < 0.01) in the amygdalaDPP4PAMIAPPPOMCPYYAVPR1BGHRHRGNRHR2OLR1
Genes (8): GHRHR, AVPR1B, PYY, IAPP, OLR1, DPP4, PAM, POMC
